Paper: PMC11384635
Gene lists read by software from the paper's tables and supplementary files (Rummagene). Names were converted to human gene symbols, whatever the organism studied; row order is not kept.

Column: 10142_2024_1436_MOESM1_ESM.xlsx-Sheet1-Gene_symbol
Genes (1516): H2AC18 KCNG1 KIF21B PTPRH APLN DDIT4 C21orf58 DSG3 ZC3H6 ETDC DUS4L INSYN2B SLC50A1 AKAP19 GRAMD2A CRHR2 GRAMD4 CERCAM APMAP TMEM192 PSAT1 ARHGAP30 BTG1 GOLT1A SDHAF4 RRAS SLC25A25 NEIL3 SLC68A1 GPSM1 OGN CCNE2 CYP4V2 EXO1 HSPA1B GPRC5C BATF2 MEX3B ETV5 BICDL2 CREBRF NPAS2 ASTE1 TSLP E2F2 CDC45 CNTNAP3B HSPB1 NR2F1 ACACB TNNI1 INCENP POU2F2 PLAGL2 EIF4EBP2 ADHFE1 HUS1B TRIB3 H6PD GPR85 GLIS3 FAM50A KLHL12 C16orf86 RAB3IL1 ARPIN PNO1 CLCF1 USB1 RFWD3 ANKRD2 LOC728392 ZNF548 BRI3 H2BC3 DNAL4 TMEM106B PCNA ADA PGLS CLDN5 ADTRP GCOM1 TMEM141 CYP26C1 LMNB1 PRMT8 P3H2 TCP1 PPIF CAPN12 CENPO MYPN MLF1 TRPS1 ZNF107 TMEM156 WDR77 SQSTM1 ALDH1L2 LONRF1 SLC30A4 MATN3 LPXN ULBP1 SLC22A13 IFT38 SCARF2 MANBA COL4A1 TMEM225B BEST1 MCM4 MMP16 ZNF488 SPDYE2B HIBADH LIF POU4F3 CYP27C1 ZNF333 KLF2 ZNF641 SEL1L3 DDIT3 ABCA10 SPATA7 SLC16A14 COBL APOBEC3F NT5M DHRS4 SHISA9 ZBTB47 MUC6 EIF4EBP1 PARM1 CDH13 CCND3 FMNL1 PLEKHH2 FAM241B MCM6 ZNF185 PUS7L TPK1 ANKK1 DSCC1 MYOM1 ACSBG1 TEDC1 CITED1 ADAM12 CTHRC1 MCM8 PIEZO2 SH2B2 BEGAIN CDH18 HOXC4 TGFB1I1 ZBTB8A MCM5 RAB5IF SNRPN HVCN1 PPRC1 FOXD3 RTL8B CFAP74 KCNAB3 LRG1 ANLN CRELD1 NPIPB15 LARP6 HNF4G FBLIM1 PEAR1 PLCD1 TICAM2 GPR183 RPS9 COX7A2L TAF1C SUCLG2 TSACC SLC1A4 CPQ PTPRS RPP25L CASTOR2 FLYWCH1 WDR62 H2BC4 LY6G5B HTRA4 TAS2R14 DGCR6 CES3 KCNV2 STOX2 LGALS4 GAS2L1 MFNG HSPA2 TCF19 NLRP7 ATP2A3 RARRES1 NHLRC3 THY1 ANGPTL4 PARPBP BRI3BP ITGAX SFRP5 WWC1 RAD51AP1 GNPTG NINL MKI67 ART4 IPPK PLCXD1 RTL9 MAB21L2 SLAMF7 ZNF699 TCEANC RNF6 DGAT2 BICDL1 LAMTOR2 NINJ2 LFNG NPR3 GPHA2 ERFE CDKN2C TOMM40 HSPA1A HIGD1B SUN3 CHMP4A COL9A3 DOK4 IFITM10 EPO PRSS12 SYNJ1 RPL3 SCRT1 FBXO5 MERTK ERN1 GLRB CDRT15 KITLG KLF15 PCDH15 CYB5R2 HJURP RNF135 BNC2 STPG3 WHRN H3C4 LRRC75B GNB3 CDCA7 NETO2 BTBD8 SYCP2 LOC102724023 POLR1H IL2RB PJVK MCCC1 AHSA1 UAP1L1 TMC8 EBP MAPK10 FAM25A RAB11FIP4 ALDH1A3 MMS22L FAHD2B IRAK2 JHY RHCE RNF19B CCDC149 NPIPB12 ZNF32 IFI16 PLA2G4C RTN2 ACAP2 C3orf18 DHRS2 SLFNL1 FAM86B1 TGIF1 RNF187 H2BC12 CPLANE2 CFAP263 GPR137C MEX3C PARVB CFAP157 SF1 PTGER4 RPSA2 CDC20 ERLN PLEKHA7 ACP3 GPAT2 ASPM MXRA7 TRIM34 ZNF684 TMEM201 MINDY2 CAPG SYK SHMT2 ARHGEF26 HSPA14 ALOX12B HELLS TATDN3 ATF5 STRC LYPD3 NAA80 RNF215 HSD17B8 BTC ECHDC3 ORAI2 GCLM FBXL18 CDCA8 CLIP2 ANGPTL7 SRGAP3 TCEA2 EMC6 POLQ PSRC1 MMP1 ATP6V1G1 LRRC23 MMP28 NATD1 DENND1C FLG IAH1 ZNF114 POLN GPR75 NALCN WDR41 CBLN3 TSEN34 PAQR8 PSG11 ARSG ETV1 HDDC3 PBXIP1 NCAPD3 CLYBL FZD4 EYA4 AURKA ARHGAP11B PDE8B MNS1 ELF3 SUPT3H ZFP36 PTPRM SACK1D RSPH3 GLA CTNND1 DCHS1 LPCAT1 GJB4 CFAP58 GNAT2 CCDC69 QPCTL MAGED2 EPN3 CDKN3 ADORA2A CYB561D2 KLK5 ANGPTL8 PHF7 KCTD4 THNSL1 CEP162 CD274 TIGAR CAMLG BRIP1 KCND1 FANCB TAS2R43 KAZN TRAPPC10 LZTS3 SFXN5 TMEM221 ARPC4-TTLL3 BDNF MSC GPCPD1 SYNC LHX3 GRAMD1B ATP6V1C2 ZNF497 NOP53 ALDOC SERPINE2 JPT1 POLE2 CFH JDP2 SARDH CSNK2A3 DCTPP1 POLR2A SRI SDR16C5 MID1IP1 FUCA1 SLFN5 PHRF1 GHR ARRDC3 TMEM61 FLNB TBC1D9 KIFC1 GSTO2 TSNAXIP1 FOS TLE6 GNPDA1 TMEM42 FLOT1 PAPPA2 FHL1 C14orf93 TSPAN14 TCAF2 NUP62 OSCAR KMO RPS26 ISOC2 MRPL54 HSD17B2 PGPEP1 KCNJ10 PTP4A3 ANK2 TAS2R13 NPIPB3 RBCK1 TCOF1 DEPP1 BIRC5 DYSF CA7 RENBP TCEAL4 ZNF519 ASCL5 ZNF514 CD86 POU5F1B FYN RUSF1 SERPINH1 ZNF713 C1D RAB38 SKP2 ENPP1 CAVIN3 CTSL ACADSB BCAS3 AKR7L S100A5 DPF3 SYT1 THBS1 EGFR EFNB2 C4orf46 SAP30 TTF2 KCNT2 FAM114A1 PSTPIP1 RRM2 FLCN TLCD2 P2RX4 ERCC6L KBTBD8 RSPH9 SRSF2 TPPP H3C15 ZYG11B CPNE1 IFT140 FADS3 PRDX1 SYNE3 NID2 NRAS DPY19L3 LYPD6 RING1 ASGR1 FBXL13 TTC28 CDC25A KCNJ12 CSNK1E TMPRSS4 PHGDH MAMLD1 CRPPA RSPO4 ANKRD52 AOC2 ZNF311 DEPDC1 ABCC2 GGPS1 RNF144B AP5M1 MCM10 MTSS1 HSBP1L1 APP CYB561 JMJD8 MPV17L2 CNGA1 THYN1 DBP MMRN2 PLK1 HES6 RAB7B E2F8 C7orf57 LDB3 GINS1 PRADC1 CATSPERG CENPP TAS2R60 CLEC18A OPTN KRABD2 FYB1 UBE2T TMEM14A CLEC12A ZBTB46 SMPD4 DCAF4L1 ARG2 MBOAT4 HAL MOAP1 KLRC3 EXD3 ATP5MK BHMT RINL NRM MYLK2 CCDC163 HSP90AA1 ZDHHC11 IMPACT ACVR2B RUSC1 WDR31 TUBE1 SLC16A9 CBS LIAT1 SLC35D2 AK8 TMEM187 ZWINT TOM1 CLDN1 SERPINB7 CATSPER1 ATF4 MEI1 S100A4 LHX5 PFN4 TNFSF15 PRR13 PARD3B FUT3 FAM111B H3C12 ZNF397 GBP5 CD22 PCK2 TMEM167B MMD GLIPR1 SLPI FBLN1 TMC6 MARCHF4 CYBA KRT6C RPL32 BAG3 ZNF18 CENPM H2AC4 DDA1 VIM HSPH1 PCNX3 ZNF530 WIPI1 CH25H SMC1A TCF4 SNRPA1 LONRF3 SCFD2 UBE2H SLC66A3 SAMD11 LMO3 FLG2 CCDC17 ARHGAP33 ORC6 HCN2 SPR TENM4 MYH15 PASK MTCL3 PLD4 ARHGEF39 AKTIP C3 C17orf58 H4C14 CLTCL1 SLC26A8 POLB MARCHF3 CASP8AP2 ZNF704 VIPR1 MFSD2A TMEM231 GFOD1 PLAU SMIM1 PRSS48 PRSS3 TOM1L1 SLC19A1 PLCE1 SLC1A3 ADCY4 PKN1 MAP1LC3B BLACAT1 TUBB4B LUC7L2 IDH2 NCF2 C17orf100 PACS2 TTLL1 H1-0 ELF2 FSIP2 ORC1 CKS2 PDLIM3 SH3TC2 TMEM50B BORA CEP152 GRWD1 ZNF558 WFDC5 TMPRSS13 ZNF239 PRNP H2AC19 WDR19 MIF4GD PDGFA KNDC1 RAD54L XPOT NMNAT1 CCDC122 MCM3 MYBL2 EFNB3 LOXL4 OAT THSD7A MARCHF9 RPS6KA2 ANK1 RNF182 SLC10A5 MYSM1 PPP1R15A OLFML3 GULP1 NAGS TCEA1 NUTM1 LRRN4 RBP1 FOLR3 UPP1 NHSL2 SPNS3 HSDL1 RSAD2 NPIPB5 GALNT9 ELMO1 ABCA1 AMD1 ZFYVE27 RTL5 RYR2 TP73 LRRC37B SHISAL1 METRNL POLR2M SPAG5 MYL12A SDF2L1 NAT1 ERICH2 MAPKAPK2 SESN2 EML2 SH3BP2 ANAPC16 DNMT3A GPER1 CUEDC2 BCKDHA RUNX1 TSLIG3A SLC25A35 KIF14 ATRNL1 CXCL9 ANGPTL3 HMGCS1 LTB4R2 H3C13 FANCM BRCA2 ZFP69B ANKRD22 RASEF IGFN1 SLC52A1 TMEM268 HDAC11 SYBU CCDC117 PRKG2 RIF1 CCDC18 MILR1 CAPN5 CROT ACOT4 SMTN AMN1 PKMYT1 MANF RBM12 ESR2 SPACA9 RADIL PAOX PKD2L2 CACNB3 FKBP9 ASF1B ARC CABLES2 CASK NGFR IRS1 DNASE2 BLM BCAT1 CALCOCO1 CDK15 KLHL25 SLC5A6 IL20RB NCKAP5 YPEL2 NT5DC2 XPC ASMTL ZNF750 ZNF768 GPNMB INHBE ITGB2 SIAE ABRA ABTB1 LIME1 NACAD CERS4 GPR18 ARMCX3 EPHX2 SYT5 CYFIP2 FOXM1 BBC3 SPON1 KLHDC7B PAX3 MYO1D SOCS2 GHRL AFF3 PRDM16 KSR2 COL5A2 SLC22A15 EREG ACSS2 NLRP10 ZNF449 FIRRM SGTB WARS1 CENATAC TOR3A SPATA20 COX17 APBB3 REEP6 SLC7A8 DNAJB9 FOXQ1 IL7R NAALADL2 CARF PPP1R3C COL8A2 PROS1 PHLDA2 H3C14 CCDC169 NRG4 MYO1H LSMEM2 TTLL13 HOMEZ INSR AREG HLA-DRB1 FEN1 SCCPDH LSM14B SMOX HIVEP3 DOCK2 PPP2R2C CENPF KCTD15 ROS1 GKAP1 MKNK2 LCK EEF1AKMT3 ACADS C1QTNF8 TCEAL3 TROAP ARHGAP11A QRFP CHORDC1 ARL5A HTR2B CFAP161 NOTCH3 TNFRSF1B CRYL1 OSR2 IL12RB2 RNF214 EIF3CL ANOS1 HKDC1 CHMP2A NBR1 ZNF554 ZNF843 CA2 SLF1 PPFIA4 PLBD1 TGM1 GIPR RUMY1 SDK1 TNXB EPOR ZPLD1 HLA-DOB NOS1AP KCNJ15 IDO1 TCP11L2 DTL DOCK11 TACC3 VSIG10 HS1BP3 SHF TSC22D3 PSG7 MANEAL TM4SF1 MGAT4A SH3RF3 PLA2R1 KCNJ14 E2F1 VSNL1 SYNE1 BMPER ITGB1BP2 ANK3 AHNAK2 ATAD2 F2R CD14 NCF1 CYCS LRRCC1 ZFAND1 AKAP12 SEMA6A TBL1X SP8 CDC16 NAA16 ZNF474 KMT5B KIF20A C1S KLHL10 GCNT7 H3C11 C12orf76 FOXL2NB GAREM1 HSPA8 PLAG1 SLC16A4 PPP1R27 KLHDC1 GNG12 KLHL24 SDC3 EPPK1 MYADM UTP20 IRAG1 VMO1 SCARA3 DYRK4 SLC28A3 C12orf60 CD68 IFNL2 POLR1G TAS2R30 VPS28 PABIR2 IL17RD TYMP PHYHD1 KIF20B SELENOH NUP153 S1PR3 GLRA1 PIGW PITPNM3 NMNAT3 UNG HHIPL1 FAM78A SGO2 GAS1 CFAP45 MMP24-AS1-EDEM2 TRIM62 CLDND2 DNPH1 PLCH2 SYT16 TMEM35B PRDM15 DNAJB1 BRMS1 CDNF BBS1 DDAH2 NIPSNAP1 POM121 SKOR1 BCL2L11 UCN2 SRRM2 POC5 NOSTRIN SLC43A1 WDR4 ZYG11A CPT1B STK11IP ASS1 C12orf42 SLC37A2 GRID2IP H3C1 TMEM86B MAP1LC3B2 IFRD1 ZWILCH SERPIND1 CLDN4 C1orf216 CIP2A HMGCL KIF18B RGMA THOP1 CUL7 MTHFR SMIM45 SLC51A ATAD3B H3C3 TRPV3 GDF15 RAP1GAP FGFR1 CEBPG DOCK6 SORCS3 KLHDC8B PGAP3 SHROOM2 SCRN2 LCN2 FSTL1 TMC1 ORAI3 TFRC HCAR2 PHC1 RWDD2B GLIPR2 LMTK3 FANCD2OS ABHD17B GPRC5A CYSTM1 TSPAN31 MID1 RAB5B NHERF1 TSNARE1 STARD8 ESPL1 CCNG2 ALOXE3 NIBAN1 PLLP CRIP1 SDCBP ATP8A2 NR2E3 HOXB7 KIAA2012 DNAH11 SYPL1 HAS3 TLCD5 GGT1 RUMY2 FANCA PPOX ADAM19 OMD PDE2A ZNF181 PRODH PCED1B PLCL1 OVOL1 DLC1 CIMAP1C MRPS24 LURAP1L NMRK1 ROBO3 CCDC146 MXI1 EVI2B SLFN11 CACNA1B CAPS2 CDCA5 NDUFAF8 GTPBP2 NLRC3 PIF1 BANK1 NOXA1 ULK4 RPH3AL OR52I1 CHRNA10 CDK19 TNS4 MSRB2 ZSCAN21 PPARA MRPS12 HDHD2 CDH4 HSPE1 MTFR2 GNG13 TMEM97 EIF2S3B PIK3C2G RNASE7 ZNF709 DBF4 ZSCAN30 URB1 PPL MYO1A RNF122 CPT1C SERTAD4 ALDH2 APLF POC1B-GALNT4 MACC1 POLA2 AEN LAMB2 LZTFL1 EML5 SAT2 KPNA2 ACSM6 CNIH2 FN1 FAM86B2 RBM14 KIF11 PRCD DBF4B LMAN2L PSG1 ALDH6A1 ZDHHC18 TRAPPC14 SPEF1 S1PR5 DNAJA1 ARL6 ECHDC2 TFDP1 KNL1 ARHGAP42 RELT KLHL30 PTTG1 ARSD DHCR24 MAP3K14 ABCG8 NFE2L1 UBASH3B MSLN MSRB1 CLIC4 HID1 ELAVL2 NEU1 AIF1L TMEM74B HBEGF CASP9 IFNK SLIT3 LSAMP DEPDC1B DDX11 MCF2L2 KIAA1755 KLHL5 STARD13 NPIPB2 NPM2 COL6A2 ASB18 ZFYVE9 RNASE4 SMIM14 MAGEA8 CCNB1 LCP1 COPZ2 USH2A OLFML2A DIAPH3 QRICH2 SPTBN4 KIF18A IL1RAPL1 ZNF627 MAN2A2 IFNE ATAD5 PRDM11 GARRE1 NCAM1 G2E3 INIP PYCR1 STXBP5L ADSS1 NLRP1 TAS2R46 KLRC2 LAPTM5 LSM6 MITF PCMTD1 PTK6 EXOC3L1 PHYHIP PIDD1 SLC25A44 KRABD4 IL1R1 ZNF517 PSMC3IP GPX2 LONP1 GATAD1 HEPHL1 LRRC27 UBAP2 APH1B FNIP2 LRRC45 POLE LRP1B NR1I3 TMEM109 RASSF10 TNFSF14 ZNF695 HRNR AGPAT1 CYP4F11 TEX13B ATP9A TEF MPDU1 NSMCE1 GALE C2CD2L ZNF391 RHBDL1 ABCG1 CEBPB SUMF2 GK COL10A1 CLSPN LAYN AGO4 UNC5C INHBA PON3 HIVEP1 MZT2B HOGA1 CCNB2 ALDH16A1 URB2 SYT7 NFU1 SLC38A12 CYP24A1 FOXL1 TGFB2 ENC1 SARS1 P2RX7 SYNM TMEM38A PSAPL1 H1-1 ADM2 CD55 RHOU BLTP3A IGSF9 EDRF1 OLFM2 VANGL2 TYMS JMY PPFIBP2 ARMCX6 AARS1 SHOX2 GPR84 UHRF1 ZNF25 TMC4 RBM43 CD101 EZH2 CDC6 TAS2R19 TUBA4A KDM7A DRAP1 C5orf63 HCFC1 HINT3 TMPPE NUP188 TLL2 PLK2 ALOX5AP PGM2L1 PCLAF CTH WFDC3 SLC9C1 TDG YPEL5 SATB1 THBS3 CDCA3 GLDN MMAA GMNN ITGB8 ZNF362 THBD RNF170 MSANTD4 HDAC9 ZNF774 TSHZ2 FNDC11 MPP2 LAMC2 CDC42EP5 WDSUB1 CHMP4C SOD2 NBPF1 UNC80 AOC3 IFNL1 CYYR1 KIF24 STIL CHRNA5 ATP6V0A4 CDCA2 MYLK3 NPL CLMN LRRC56 ALDH3B1 C1orf115 C1RL AIMP2 RASGRF2 SLC16A6 MMP11 OPLAH DHX37 GTSE1 REM2 MIA2 ACAP3 ARL8A SERPINB2 AKR1B10 EGLN3 FBXW8 FOXA2 HPD IDI2 POP1 GNAZ PID1 TICRR LHX6 ANPEP WNT5A CIMAP1B SERPING1 GCAT SAP25 OSBPL5 RIMS2 LOC112694756 PGAM4 BRSK1 OCLN TTC6 ARHGEF2 MORN4 CENPE P2RY2 NFKBIL1 FUOM LEPR ALPK1 PFKFB4 C1QTNF1 HBP1 CPA4 HDAC5 GTF2IRD2 LMO4 ZC3HAV1 WRAP53 RNF185 PLCD4 SMIM26 DNA2 SLC29A1 TYRP1 RHOV TK2 CENPI SOX6 CCNF ZNF546 LMO2 RRAGC VEGFA IFI44L C2CD4D FBXO4 TCEAL8 PLCZ1 CFB ANGPT2
